Paper: PMC8607722 (part 6 of 20)
Source: Rummagene, which extracts columns of genes from supplementary tables. Genes are given as human symbols even where the study used another organism, and not in the table's order.

Column: 40246_2021_368_MOESM3_ESM.xlsx-DE-ACC-Unnamed_12
Caption: We have used single-cell RNAseq data from **3**  Additional file 3. Supplementary Tables - 4, 10, 13, 14, 17, 18, 19
Genes (1445): AAK1, AASS, ABCA5, ABCD2, ABHD14A, ABHD2, ABITRAM, ABRACL, ACADVL, ACP1, ACTL6B, ACTN1, ACTR2, ADAM11, ADAM23, ADAMTS19, ADCY1, ADCY2, ADGRB3, ADGRG1, ADGRL2, AFF3, AGBL4, AGGF1, AGTPBP1, AHI1, AHNAK2, AJAP1, AK5, AKAP5, AKAP6, AKAP8L, ALCAM, ALDOA, ALKBH6, AMPH, AMZ2, ANAPC13, ANK2, ANK3, ANKRD11, ANKRD17, ANKRD18A, ANKRD18B, ANKRD24, ANKRD26, ANKRD30B, ANKRD36, ANKRD36B, ANO3, AP1G2, AP3B2, AP3M2, APCDD1, APLP1, APOD, ARAP2, ARF3, ARHGAP18, ARHGAP26, ARHGEF12, ARHGEF9, ARID5B, ARL4C, ARL6IP1, ARLN, ARMC2, ARPC2, ARPP19, ARRB1, ASCL1, ASIC4, ASNS, ASXL3, ATF2, ATF6B, ATG4B, ATL1, ATMIN, ATP10B, ATP13A4, ATP1A2, ATP1A3, ATP1B1, ATP2B1, ATP2B2, ATP2B3, ATP5F1C, ATP5F1E, ATP5IF1, ATP5ME, ATP5MG, ATP5MJ, ATP5MK, ATP5PD, ATP5PF, ATP5PO, ATP6V0A1, ATP6V0B, ATP6V0C, ATP6V0D1, ATP6V1A, ATP6V1B2, ATP6V1C1, ATP6V1D, ATP6V1E1, ATP6V1F, ATP6V1G2, ATP8A1, ATP8A2, ATR, ATRNL1, ATRX, AZIN1, B2M, B3GALT2, B4GALT5, B4GAT1, BAG4, BAIAP2, BAIAP3, BAMBI, BASP1, BAZ2A, BBS7, BCAN, BCAS1, BCHE, BCL11A, BDP1, BEX1, BEX2, BEX3, BEX4, BEX5, BICD1, BICDL1, BIN1, BLCAP, BLM, BLTP1, BNIP3, BSN, BTBD10, BTBD8, BTBD9, C11orf87, C12orf76, C1QL1, C1orf216, C8orf34, C9orf78, CA11, CACNA1B, CACNA1C, CACNA1E, CACNA1I, CACNA2D3, CACNG3, CACNG8, CADPS, CALB1, CALCRL, CALM1, CALM2, CALM3, CALY, CAMK1, CAMK1D, CAMK1G, CAMK2A, CAMK2B, CAMK2N1, CAMKK1, CAMKV, CAP2, CAPRIN2, CARMIL1, CASP8AP2, CBLN2, CBLN4, CCDC136, CCDC144A, CCDC148, CCDC171, CCDC181, CCDC191, CCDC25, CCDC28A, CCDC30, CCDC34, CCDC50, CCDC57, CCDC66, CCK, CCP110, CCPG1, CCSAP, CCSER1, CD200, CD81, CD9, CDC27, CDC37L1, CDC40, CDC42, CDC42BPA, CDC42BPB, CDH12, CDH18, CDH8, CDH9, CDK5, CDK5R1, CDK5RAP2, CDKL2, CDKL5, CDKN2D, CDS1, CDS2, CELF2, CELF4, CELF5, CELF6, CENPC, CEP112, CEP15, CEP290, CEP295, CEP43, CEP63, CES4A, CFAP221, CFAP36, CFAP44, CFAP46, CFAP91, CHAD, CHCHD7, CHD2, CHD3, CHD5, CHD8, CHGA, CHGB, CHL1, CHM, CHML, CHN1, CHN2, CHRM3, CISD2, CIT, CKB, CKMT1B, CLIP1, CLNS1A, CLVS2, CMAS, CNGB1, CNKSR2, CNNM1, CNR1, CNRIP1, CNST, CNTN3, CNTN5, CNTNAP2, CNTNAP4, COA3, COL11A1, COL20A1, COL21A1, COL24A1, COL5A2, COL9A1, COL9A2, COL9A3, COPRS, COPS9, CORO2B, CORO6, COX14, COX17, COX4I1, COX5B, COX6A1, COX6B1, COX6C, COX7A2, COX7C, COXFA4, CPEB1, CPLX2, CPNE4, CPNE6, CPNE9, CRACDL, CREB5, CREG2, CRYM, CSPG4, CSPG5, CSPP1, CSRNP2, CST3, CTNNAL1, CTSB, CWC22, CYB561, CYCS, CYFIP2, CYP4X1, DAAM1, DAPK1, DBI, DCAF6, DCLK1, DCTN1, DCUN1D4, DDR1, DDRGK1, DDX10, DDX24, DDX51, DDX55, DEMA1, DGKB, DGKI, DGKZ, DHCR24, DIRAS2, DIXDC1, DKK3, DLG1, DLG2, DLGAP1, DLGAP2, DLX1, DMTN, DNAAF11, DNAH6, DNAH7, DNAJB2, DNAJC10, DNAJC19, DNAJC6, DNAJC9, DNER, DNM1, DNTTIP2, DOCK3, DOCK7, DPY19L1, DPYD, DPYSL2, DRC11, DSCAM, DSTN, DTNB, DTWD1, DYNC1H1, DYNC1I1, DYNC1I2, DYNC2I1, DYNC2LI1, DYNLL1, DYNLRB1, DYNLT3, DYRK1A, DZANK1, DZIP3, ECPAS, EDIL3, EEIG2, EFHD2, EFNA5, EFNB2, EFNB3, EFR3A, EFR3B, EHMT2, EIF1AX, EIF1B, EIF4A2, EIF5B, ELAPOR1, ELAVL2, EML6, ENC1, ENO2, ENPP5, ENTPD3, EPB41L1, EPB41L2, EPB41L3, EPB41L4B, EPHA4, EPHA7, EPHB6, EPN2, EPRS1, EPS15, ERC1, ERC2, ERICH3, EXOC5, FABP3, FABP7, FAHD2B, FAM161A, FAM171A1, FAM227A, FAM229B, FAM81A, FANCM, FAR1, FAR2, FARSA, FAT3, FAXC, FBXL16, FBXL2, FBXO16, FBXO34, FBXO41, FBXW7, FDX2, FERMT1, FGFR1, FMN1, FNBP1L, FOCAD, FOXP1, FRAS1, FRMD3, FRMD4A, FRMPD4, FRRS1L, FSD1L, FSIP1, FSTL5, FTH1, FTO, FUT9, FXYD6, FXYD7, FYTTD1, GABARAPL1, GABARAPL2, GABBR2, GABRA1, GABRA2, GABRA4, GABRA5, GABRB1, GABRB2, GABRB3, GABRD, GABRG1, GABRG2, GABRG3, GAD2, GALNT16, GALNT17, GAP43, GARNL3, GAS7, GATM, GCA, GCC2, GDA, GFOD1, GFPT2, GGNBP2, GIGYF2, GIT2, GLIPR1, GLS, GLS2, GMFB, GNAI1, GNAL, GNAO1, GNAQ, GNAS, GOLGA4, GOLGA7B, GOLGB1, GOLT1B, GOT1, GOT2, GPAT2, GPATCH8, GPC1, GPI, GPLD1, GPNMB, GPR158, GPR22, GPR37L1, GPRASP1, GRAMD1B, GRAMD2B, GRB2, GRIA1, GRIK2, GRIN1, GRIN2A, GRIN2B, GRIN3A, GRIP1, GRIP2, GRIPAP1, GRK3, GRM1, GRM3, GTF3A, GUCY1A1, GUCY1B1, GUK1, GULP1, H2AZ1, HACE1, HAGH, HBS1L, HCFC1R1, HCN1, HDLBP, HECTD4, HERC1, HID1, HIGD1A, HINT1, HIP1R, HIVEP1, HIVEP2, HIVEP3, HK1, HLA-B, HLF, HMGCLL1, HMGCR, HOMER1, HOOK1, HOPX, HPCAL4, HPRT1, HRH2, HSP90AB1, HSPA8, HSPA9, HSPB3, HSPH1, HTATIP2, HTR2A, HTRA1, HYCC2, ICE1, IDH3A, IDS, IFI44, IFT172, IFT38, IFT46, IFT54, IGF1, IGL, IGSF8, IL17RB, IL1RAP, IMP3, INA, INPP4A, INPP4B, IPCEF1, IPO5, IQSEC3, IRF9, ISCU, ITFG1, ITGAV, ITGB1BP1, ITM2C, ITPR1, ITSN1, ITSN2, JAG2, JAKMIP1, JAKMIP3, JPH1, KALRN, KANK1, KAT2B, KATNAL1, KBTBD11, KCNA3, KCNAB2, KCNB1, KCNC1, KCNC2, KCNH1, KCNH3, KCNH7, KCNIP2, KCNIP4, KCNJ3, KCNJ6, KCNJ9, KCNK1, KCNMA1, KCNMB4, KCNN2, KCNN3, KCNQ3, KCNQ5, KCNT1, KCNV1, KHDRBS2, KIAA0319, KIAA0513, KIAA0825, KIAA0930, KIAA1549L, KIF1A, KIF21A, KIF3B, KIF3C, KIF5C, KIFAP3, KIFBP, KITLG, KLC1, KLHL2, KLHL3, KLRC2, KMT2A, KNDC1, KPNA1, KPNB1, KRT222, KSR2, L1CAM, LAMB1, LANCL1, LARGE1, LARP1B, LAS1L, LDB2, LDHA, LGI1, LGI4, LGMN, LHFPL3, LIMA1, LIMCH1, LIN7A, LINGO2, LMLN, LMO3, LMO4, LMO7, LONRF2, LPCAT4, LPIN2, LRP1, LRP12, LRP4, LRRC4C, LRRC8B, LRRFIP1, LRRIQ1, LRRK2, LRRN1, LUZP2, LYRM2, MAGI2, MAL2, MAML2, MAN1A1, MAN1A2, MAN2A1, MAOB, MAP1A, MAP1B, MAP1LC3A, MAP1LC3B, MAP2, MAP2K1, MAP3K1, MAP3K4, MAP3K9, MAP6, MAP7, MAP7D1, MAPK1, MAPK10, MAPK9, MAST1, MAST3, MATR3, MAX, MBNL2, MDH1, MDN1, MEF2C, MEGF11, METTL26, MFN1, MGA, MGAT4A, MGAT4C, MGST3, MICAL2, MICAL3, MICOS10, MICU2, MIS18BP1, MLIP, MLLT11, MLXIPL, MMADHC, MMP16, MNS1, MOAP1, MOCS2, MOK, MORF4L2, MORN4, MPHOSPH8, MPPED1, MRAP2, MRFAP1, MRFAP1L1, MRPL33, MRPL41, MRPS18C, MRTFB, MSRA, MT-CO1, MT-CO3, MTCL1, MTCL3, MTMR6, MTR, MTRR, MTSS1, MTURN, MTUS2, MYCBP2, MYH10, MYL6B, MYO10, MYT1, MYT1L, MZT1, NAA25, NAA38, NAB1, NAGPA, NAP1L1, NAP1L2, NAP1L3, NAP1L5, NAPB, NARS1, NAV1, NAV3, NBEA, NCEH1, NCKAP5, NCOA7, NCR3LG1, NDFIP2, NDRG4, NDST3, NDUFA1, NDUFA12, NDUFA3, NDUFA5, NDUFB3, NDUFS5, NECAB1, NEDD4L, NEDD8, NEFL, NEFM, NEGR1, NEK10, NELL2, NETO1, NETO2, NEU4, NEUROD6, NFASC, NGEF, NGRN, NHS, NIN, NIPAL2, NIPSNAP3A, NIPSNAP3B, NKAIN2, NKAIN4, NKX2-2, NLGN3, NME5, NME7, NMNAT2, NMT1, NMT2, NNAT, NNT, NOS1AP, NOVA1, NPAT, NPDC1, NPHP1, NPM2, NPTN, NPTX1, NPTXR, NPY1R, NREP, NRG3, NRIP1, NRIP3, NRP1, NRSN1, NRXN3, NSD1, NSF, NSG1, NT5E, NTM, NTNG1, NUAK1, NUCB2, NUCKS1, NUP133, NWD2, NYAP2, OAZ1, OCIAD1, OCIAD2, ODF2L, OLA1, OLFM1, OLFM2, OLFM3, OLIG1, OLIG2, OPRM1, OPTN, ORC3, OSBPL1A, OSBPL6, OSTM1, OTUD3, OXR1, PACS2, PACSIN1, PAFAH1B1, PAK1, PAK3, PAK5, PALM2AKAP2, PARM1, PCDH10, PCDH15, PCDH8, PCLO, PCMT1, PCNT, PCP4, PCSK1, PCSK2, PDCD6, PDCD7, PDE1A, PDE1B, PDE2A, PDE4B, PDE4D, PDGFRA, PDIA2, PDK3, PDLIM5, PDP1, PDS5A, PDS5B, PDXP, PEBP1, PEG10, PEG3, PEX5L, PFDN2, PFDN5, PFKFB3, PFKP, PFN2, PGBD1, PGBD5, PGM2L1, PHACTR1, PHACTR2, PHF20L1, PHKG2, PHLDA1, PHLDB1, PHLPP2, PHTF1, PI4KA, PIAS1, PIK3C3, PIK3R1, PIN1, PITPNM3, PKD1, PKIA, PKM, PLAGL1, PLAT, PLCB1, PLCH1, PLCXD3, PLD3, PLEC, PLEKHA1, PLEKHA5, PLEKHB2, PLEKHH2, PLK2, PLLP, PLPP3, PLPPR1, PLS3, PLXNA2, PLXNA4, PLXNC1, PMP2, PNMA1, PNMA2, PNMA3, PNMA8A, POLR2I, POLR2K, POLR3A, PON2, PPFIA2, PPFIA4, PPIP5K1, PPIP5K2, PPM1E, PPP1R12B, PPP2CB, PPP2R2B, PPP2R2C, PPP2R5C, PPP3CB, PPP4R4, PRDM2, PREPL, PRKAA2, PRKAR2B, PRKCB, PRKCE, PRKCG, PRNP, PRR14L, PRRC2C, PRXL2A, PSIP1, PSMB5, PSMD10, PTCHD1, PTCHD4, PTER, PTGDS, PTK2B, PTN, PTP4A2, PTPN11, PTPN2, PTPN20, PTPRA, PTPRN, PTPRR, PTPRZ1, PUM3, PUS7L, PXDN, QDPR, QKI, R3HDM1, RAB11FIP4, RAB15, RAB1A, RAB31, RAB3B, RAB3C, RAB3GAP1, RAB40B, RAB6B, RABEP1, RALYL, RAMP1, RAN, RANBP2, RANBP6, RANBP9, RANGAP1, RAP1GAP2, RAPGEF5, RAPGEFL1, RASA2, RASAL1, RASGEF1A, RASGRF1, RASGRF2, RASGRP1, RASL10A, RB1CC1, RBBP6, RBFOX1, RBFOX2, RBFOX3, RBM19, RBM25, RBM48, RBP4, RCAN2, REEP1, REEP5, RESF1, RETREG1, REV1, RGCC, RGL1, RGS2, RGS4, RGS6, RGS7BP, RHBDD2, RHOBTB1, RIMBP2, RIMS1, RIMS2, RIMS3, RINT1, RIPOR2, RNASET2, RNF11, RNF187, RNF20, RNF34, RNMT, ROBO2, ROCK2, ROGDI, RPA2, RPGRIP1L, RPH3A, RPL13, RPL21, RPL23, RPL24, RPL26, RPL27A, RPL28, RPL32, RPL34, RPL35A, RPL36, RPL37, RPL37A, RPL38, RPL41, RPL7, RPLP2, RPS12, RPS14, RPS15, RPS18, RPS19, RPS20, RPS21, RPS24, RPS27, RPS27A, RPS4X, RSF1, RSRC1, RSRP1, RTF1, RTN1, RTN3, RTN4, RTTN, RUFY2, RUNDC3A, RUSC1, RXFP1, RYBP, RYR2, RYR3, S100B, SACS, SANBR, SAT1, SATB2, SCAI, SCD5, SCG2, SCG5, SCN2A, SCN2B, SCN3B, SCN8A, SCOC, SCRG1, SCRN1, SDC3, SEC14L5, SEC16A, SEC24A, SEC62, SELENOW, SEMA3A, SEMA3C, SEMA4A, SEMA4D, SEMA4F, SEMA5A, SENP7, SERINC3, SERINC5, SERPINE2, SERPINI1, SERTM1, SESN1, SESN3, SETBP1, SETD5, SEZ6L2, SFMBT2, SGSM1, SGTB, SH2D5, SH3BGRL2, SH3GL2, SH3GL3, SH3PXD2A, SH3YL1, SHANK2, SHFL, SHTN1, SIDT1, SIPA1L1, SKAP2, SKIC3, SLBP, SLC12A5, SLC13A3, SLC17A7, SLC1A2, SLC1A3, SLC24A2, SLC26A4, SLC30A9, SLC35F3, SLC39A10, SLC4A10, SLC4A8, SLC60A1, SLC6A15, SLC6A17, SLC7A14, SLC8A2, SLC9A6, SLCO3A1, SLF1, SLIRP, SLIT1, SLIT2, SLIT3, SLK, SLU7, SMARCA1, SMARCA2, SMDT1, SMIM12, SMIM17, SMIM29, SMIM43, SMOC1, SNAP25, SNAP91, SNCA, SNCB, SNRNP25, SNRPD2, SNU13, SNX10, SNX22, SNX3, SNX32, SOD1, SOHLH1, SORBS1, SORL1, SOX10, SOX4, SOX6, SPATA6, SPEF2, SPEN, SPHKAP, SPINT2, SPRY4, SPTAN1, SPTBN4, SQSTM1, SRCIN1, SRGAP3, SRPK1, SRPK2, SRRM1, SRRM3, SRRM4, SSTR2, SSU72, SSX2IP, ST6GALNAC5, ST8SIA3, STARD13, STAT4, STAU2, STK32A, STMN1, STMN2, STMN3, STOX2, STX1A, STX2, STX3, STX7, STXBP1, STXBP5, STXBP5L, SUB1, SUCLA2, SUGP2, SULF2, SULT4A1, SUPT16H, SV2A, SV2B, SVOP, SYBU, SYN1, SYN2, SYNE1, SYNGR3, SYNJ1, SYNJ2, SYNM, SYNPO2, SYNPR, SYP, SYT1, SYT13, SYT14, SYT16, SYT4, SYT5, SYT7, TAF1D, TAF9, TAFA2, TANC1, TAOK3, TARBP1, TASP1, TBC1D1, TBC1D4, TBK1, TCEAL2, TCEAL7, TDRP, TECPR2, TEK, TENM2, TENM3, TESPA1, THBS2, THBS4, TLK1, TLN2, TM2D3, TMA7, TMEFF2, TMEM130, TMEM14A, TMEM178A, TMEM181, TMEM230, TMEM232, TMEM47, TMEM59L, TMEM67, TMEM70, TMOD2, TMSB10, TMSB4X, TMTC1, TMX4, TNFRSF25, TNK2, TNR, TOMM20, TOMM5, TPD52, TPGS2, TPI1, TPM3, TPPP, TPT1, TRAF6, TRANK1, TRAP1, TRHDE, TRIM36, TRIM37, TRIM9, TRMT9B, TRPC1, TRPM2, TRPM7, TRRAP, TSGA10, TSPAN13, TSPYL1, TSPYL2, TTC1, TTC19, TTC3, TTLL7, TUBA1B, TUBA4A, TUBB2A, TUBB4A, TULP4, TUSC3, TXLNG, TXN, TXNIP, UBE2B, UBE2T, UBE2V2, UBL5, UBN2, UCHL1, UGP2, UHMK1, ULK2, UNC13A, UNC13C, UNC5A, UNC5D, UPP1, UQCR10, UQCR11, UQCRB, UQCRH, UQCRQ, USP11, USP14, USP31, USP48, USP53, USP9X, VAMP2, VCAN, VCF1, VEGFA, VEZT, VGF, VIPR1, VMA21, VPS13D, VPS29, VPS35, VRK1, VSNL1, VWA3A, VWA5B2, WASF1, WDR19, WDR47, WDR7, WNK2, WNT10B, WSCD1, XYLT1, YLPM1, YPEL2, YPEL3, YWHAB, YWHAG, YWHAH, YWHAZ, ZBBX, ZBTB20, ZBTB38, ZC3H13, ZCCHC17, ZCCHC24, ZDBF2, ZDHHC23, ZEB2, ZFHX4, ZFP36L1, ZFP90, ZFYVE21, ZFYVE27, ZFYVE28, ZMAT2, ZMAT4, ZMYM3, ZMYND11, ZNF106, ZNF184, ZNF292, ZNF382, ZNF385B, ZNF385D, ZNF420, ZNF449, ZNF483, ZNF519, ZNF540, ZNF721, ZNF841, ZNF91
